Paper: PMC9402914
Gene lists read by software from the paper's tables and supplementary files (Rummagene). Names were converted to human gene symbols, whatever the organism studied; row order is not kept.

Column: Table2.XLSX-Sheet1-Symbol
Caption: Click here for additional data file
Genes (1375): HSPA1B, NRG1, CACYBP, RXRB, ANGPTL5, TNFRSF17, CCL11, ESRRG, OPRL1, KL, GAST, CD3G, DHX58, FCGR2B, FGF6, LILRB3, TRH, OXT, IFNAR2, CBL, DEFA3, ZYX, XCR1, DEFB108B, SPAG11B, CXCR2, RXFP3, BMP6, KIR2DL3, PROCR, CALCA, PSMD7, IFNL3, CER1, CCRL2, KLKB1, CYLD, DEFB105A, ADM2, FGF17, IRF3, NRAS, NEO1, WNT5A, IL17RB, TAC1, CGA, CHGB, BCL10, SEMA6B, BPIFB1, HLA-DQB1, MC1R, NAMPT, HLA-DMA, PSME2, TRIM5, MLN, VEGFC, MBL2, AVPR1B, HMGB1, JAK2, NFATC4, NR2F6, S100A3, GRB2, KIR2DL2, PLA2G2A, AMH, NR2E1, LANCL1, IFNL2, ACVR2A, SFTPA1, NOX3, JUN, FABP7, NPPB, DAXX, PIK3R5, APOH, IFNB1, OSGIN1, GMFB, SEMA3A, VIP, PPP3CA, S100A1, TKFC, CD3D, NR2E3, IL22RA2, IL36G, MYDGF, SCT, IRF1, UBXN1, AKT3, MAVS, CXCL17, LCN9, FOS, TMSB15B, ADCYAP1R1, MC4R, SEMA3D, HLA-DRA, TCF7L2, LRP1, HSPA5, CMTM5, HTR3D, NPY, IL36RN, TEK, KIR3DL1, CMTM4, NR4A1, SLC40A1, NFATC3, IL6R, GPHB5, LCK, PTGS2, CD1E, CCL25, NR1H3, UTS2, NCR2, CSF1R, IFNL1, NDP, FLT1, IFNE, FLT3LG, IL33, APOBEC3A, PTGER1, HLA-DRB1, LBP, TNFRSF10A, NODAL, SHC4, AP3B1, MMP12, MIA, INS-IGF2, LCN6, HCK, TGFB1, UBR1, ARAF, HLA-DPA1, CXCR3, PDF, CHGA, IL36R, SHC1, FGR, HLA-C, GCGR, FLT4, PIK3CD, BMP1, BMPR1A, IFI30, INHBA, PI3, ILK, ITGB2, CCR7, BMP10, NR1D1, ESM1, TNFSF15, RFXAP, CXCL6, GPR33, TNFRSF19, FGA, GDF15, PTGER4, CCL2, MPO, FABP12, CMTM3, CTSE, IL36B, IKBKB, A2M, CCL27, IL20RB, CXCL5, MET, IL17C, CD22, CCL18, EDNRA, SOS1, C3AR1, TLR1, CXCL2, AZGP1, NPPC, TNFRSF10D, FGFR2, IL1R1, OASL, GHSR, PTK2B, CD1D, PGF, PLXNB1, RAET1L, OBP2A, PCSK1, TNFRSF8, AVPR1A, LMBR1L, CCR1, NMBR, S100A13, CCL8, TNFAIP3, RAC3, HJV, HSP90AB1, CCR3, LEPR, CTLA4, KLRC4, FIGNL2, PSMD14, PPIA, CXCL12, DEFB106A, PSMD11, LTB4R, SFTPA2, FURIN, DEFB131A, GFAP, DEFB116, STC1, HSPA2, LEAP2, PPP3CC, ISG20L2, GPHA2, SEMG1, RBP5, BPIFA1, APOD, NFATC1, CD28, HLA-A, RNASE2, IFNA10, TXK, PTH, CHIT1, FGF12, RNASE7, ICAM2, PRKCB, IL36A, ANGPTL6, SEMA4D, TNFRSF21, FGF16, HTR3B, FAM3D, NR4A2, PRKCQ, FASLG, CLDN4, TINAGL1, DEFB119, HSP90AA1, PIK3R2, PPARG, PTN, SEMA4B, FGF9, IGH, SORT1, KLRK1, SH2D1A, SLC29A3, NR0B1, GDF2, FGF8, CD81, LYN, NRP2, IL12RB1, BMPR2, NR5A2, LALBA, TGFB2, S100A16, BPIFC, FGF18, MC3R, SLIT2, SBDS, R3HDML, ANGPTL1, AGT, PML, LGR4, IL1RAP, DEFB136, VEGFD, RNASE3, CALR, CMKLR1, CAT, KITLG, GLP1R, SOS2, CDC42, LTBR, ITGAL, TRAF3, JAG2, HLA-DQA2, TNFRSF10C, ADRM1, ANGPTL2, CXCL11, SRC, MR1, GRP, RLN2, AGRP, ACVR1C, BMPR1B, IL18R1, SEMA6C, IL1B, IGK, CST4, VEGFB, UTS2B, GALP, CCL4L1, SEPTIN7, IFNA16, SECTM1, FGF20, CSF1, STAT1, FGF5, HAMP, S1PR2, CCL5, VAV1, CXCL14, DEFB131B, TNFRSF12A, IL6, NRG4, CRLF1, DEFB123, PF4V1, NTF4, MASP1, BPIFA2, NOX1, IL21, IL22, CSF2, CXCR1, SFTPD, IL20RA, TNFSF10, NFKBIB, TFR2, NFKBIZ, TAP1, VAV2, BMP15, NFYA, PDGFB, CXCR4, IL9R, IL37, TAFA2, DEFB112, HDAC1, ROBO3, GCG, PTGDS, PTGDR, PPP3CB, CCL4, PSMC1, CCR8, BMP8B, BCL3, PLXNB2, NOD2, CXCL8, TNFSF11, RSAD2, PIK3CB, TMSB4Y, CX3CL1, CTSB, CX3CR1, DEFB107A, NOD1, ADM, DEFA1B, AHNAK, LEFTY1, HSPA1A, PDGFC, TYK2, ACVRL1, ARTN, HLA-DRB4, GSK3B, TAPBP, TYMP, FGF4, SLC22A17, IFNA21, AVPR2, TLR2, OGN, MAPK1, CIITA, PTGER2, RAF1, DEFB103A, IL38, MX1, CRLF2, ROBO2, LGR5, EDN2, PLAAT4, DEFB118, RARB, TGFBR1, POMC, COLEC12, SST, IGF1R, CR2, PRF1, MDK, RETNLB, CGB5, ADIPOR1, TAFA1, PRDX2, IFNA2, SEMA3E, TGFB3, INSL5, IL22RA1, TBK1, CD247, EPGN, SLC10A2, CREB1, IL10RB, ARG2, CGB2, FSHR, PSMC3, BPI, RXRG, HSPA4, PAK2, PAK6, KIR3DL2, NFKBIA, LTF, S100A8, GHRH, GHR, IFITM1, FABP2, KLRC3, TLR7, PMCH, SEMA5B, SP1, EREG, CRLF3, OPRM1, SAA2, CALCR, PLXNB3, IFNLR1, ZC3HAV1, SDC1, IFNA7, ORM1, FAS, CCL22, GRAP2, KNG1, IL3, ZC3HAV1L, SEMA7A, PSMD6, NR3C1, CRIPTO, GREM1, CD1C, RLN1, GIP, ARRB1, GZMB, NFYC, PCSK2, NOX4, INHBB, IL17D, FPR1, CRHR1, CD79A, INS, PGLYRP3, FAM3C, CCR6, NOX5, SLIT1, TNFSF4, MLNR, FABP6, TIE1, FCGRT, IL1A, CGB1, PDGFD, OSTN, CXCL10, PSMB8, BTC, MMP9, WFIKKN1, TRIM27, ULBP2, DEFB125, FGF10, HTR3E, TNFRSF9, LIFR, IFNW1, CXCL16, BTK, IL17RC, IL7R, LGR6, GRN, DEFB110, KCNH2, ULBP1, IFIH1, MALT1, NMB, CKLF, RXFP1, INSL4, JUND, TMPRSS6, CDNF, ACKR1, LIMS1, PPP3R1, SEMA3C, CRH, ACKR4, CCL28, PSME3, CCL4L2, THRA, BECN1, PAEP, S100A7, ERAP1, ACTA1, SEMA4A, S1PR1, RBP4, PSMD13, IFNK, DEFB126, OSM, TPM2, FLT3, TNFRSF10B, LMBR1, DEFA5, EGFR, NR5A1, ADRB2, SOD1, IL2RG, SYK, PRKCA, SEMA4F, EPO, PTX3, TEC, MX2, NEDD4, IRF7, NR1D2, TRIM22, IL32, CSHL1, VDR, NFATC2, IGF2, SAA1, IFNA14, HNF4A, INHBC, HDGF, ABCC4, IL7, LTB, CCL3, VIM, IL1R2, CCL23, NLRX1, EDN1, DKK1, BMP8A, ANOS1, UCN, TNFRSF6B, RORC, S100A14, RNASEL, TYROBP, TMSB4X, IFNA13, CYSLTR1, IL13RA1, AQP9, PSMD10, PTK2, PTH2, CXCR6, FGFRL1, BMP5, NFAT5, TAP2, AIMP1, S100P, CD14, PLXNA1, PF4, GALR3, NTS, ICOS, TUBB3, S100A7A, HSPA8, HFE, CETP, SH3BP2, TMSB15A, SEMA6A, TNFSF9, RXFP2, NR2F2, NFKBIE, MCHR2, IL17RD, NFKB1, SPAG11A, TGFA, CTSS, IGF1, TACR1, CALCRL, TRHR, SPINK5, LEFTY2, MPL, IL27RA, HLA-G, AMHR2, LTA, DEFB113, SDC2, LCP2, NCR1, ERAP2, CBLC, TNFRSF11B, KLRC1, PSMD1, GNRH1, CAMP, PGC, IL12RB2, GDF1, TNFSF12, FABP3, KIR2DS1, PNOC, MUC4, CSF2RB, BMP3, SEMG2, ELANE, C3, ZAP70, LTBP2, HLA-DMB, SYTL1, PSMD2, SHC3, TMSB10, IL13, PAK4, PTPN11, IFNA6, EGF, PLXNC1, IL17F, CD209, CRIM1, IL23R, MCHR1, DMBT1, S100G, PROK1, SEMA6D, ACO1, RASGRP1, LCN2, DUOX1, FSHB, CD1A, CRIPTO3, C5AR1, CCL15, S100A12, GH1, GBP2, HTN1, ENG, S100A5, FYN, IREB2, RBP7, S100A10, KLRC2, CTF1, IL25, TLR4, OXTR, IL9, REG1A, CCR10, SOCS1, NTF3, PPARA, TAPBPL, ANGPTL3, CCL26, CCL14, EBI3, BRD8, DEFA1, HSPA1L, APOBEC3F, SEMA3B, RAC2, VIPR2, UNC93B1, ANGPTL7, ESRRA, FGFR1, GPR17, ORM2, GNRH2, NR0B2, NRTN, ICAM1, HLA-E, IL5, PDK1, IFNGR2, TNFRSF1A, TSLP, MC2R, IL26, CCL3L3, CMTM2, CD86, F2R, ROBO1, IFNA1, GMFG, BIRC5, LECT2, CD4, IL15, DEFB130B, NR1H4, PSMC4, PTPRC, S100A6, IRF5, PTGER3, RELB, QRFP, AR, BDNF, HTN3, MAPT, TLR8, LTBP4, TNFRSF1B, CD8A, BST2, FABP5, ESRRB, PSME1, JAK1, IL18RAP, IL10, TFRC, SERPIND1, STAB2, BMP2, CCL21, SSTR2, CD1B, KIR2DS3, NPR1, PGLYRP2, DCK, TNFRSF25, PTPN6, ADIPOR2, GNAI1, SCG2, GNRHR, NOS2, IL4, LHCGR, LGMN, NR1H2, CCL1, DUOX2, CYSLTR2, BPIFB2, OBP2B, RORA, S100A11, CRABP2, TLR3, HRG, MIF, PIK3CA, MAPK3, FABP4, PSMC6, RXRA, UCN2, NENF, LPA, FCGR3B, CD48, RLN3, EPPIN, OGFR, MAPK14, IL17A, ESR1, PGLYRP4, CCL20, NPFF, TNF, F2RL1, CMTM8, MAP3K8, FGF23, PDCD1, FCGR3A, RAET1G, CLEC11A, PLCG1, PLAU, UCN3, ANGPT4, APOM, TNFSF8, LEP, NCK2, ACTG1, IL20, PLSCR1, MASP2, IFNA4, GDF11, APOBEC3G, SEMA4C, IGL, ADRB1, GHRL, SDC4, CD70, IL21R, CCR9, IL31RA, CHP1, TNFRSF18, RABEP2, CD74, GLP2R, HLA-DOA, ESR2, BPHL, PTHLH, RETN, THBS1, PDGFRB, NR2C2, PSPN, SLPI, THPO, IL6ST, PENK, FGFR4, MSTN, RFXANK, PSMD8, LAT, PDGFRL, HDGFL3, PDIA3, TPT1, OSMR, ANGPTL4, CYBB, TCHHL1, KIR2DL5A, IFNA5, HLA-DRB3, RBP1, CALCB, ANXA6, IFNA8, ADIPOQ, IAPP, SPP1, PMP2, TGFBR3, PDGFA, TRPC4AP, TNFRSF4, DEFB107B, NCK1, CMTM6, GPER1, IL17RA, FGF1, CELA1, SSTR5, MICB, GDF9, ITK, IL12A, NR3C2, AEN, GIPR, GDF5, KIR2DL1, CD79B, APOBEC3C, CSF3, NR2F1, ACKR2, VAV3, IL2RA, SEM1, PDGFRA, LIF, IL17B, SHC2, IL10RA, PIK3R1, IL13RA2, AGTR2, CD40, PIK3CG, ITGAV, PGR, AGTR1, LCNL1, DEFB127, ACKR3, NCOR2, CGB7, KDR, IFNA17, CD19, PSMD3, PTGFR, RAET1E, CMTM7, IL11, SH2D1B, CXCL3, DEFB4A, EDNRB, CD8B, HRAS, KIR2DL4, RASGRP3, THRB, CDH1, NDRG1, DEFB121, S100A2, REG3G, NPPA, IL2, GKN1, GRK2, CCL24, HNF4G, GPI, HMOX1, HBEGF, FABP9, HTR1A, PRL, DEFA4, DEFB105B, FGF13, ISG20, TXLNA, CASP3, IL16, ECD, RABEP1, CCL17, AREG, PTGDR2, CRHR2, FGF21, AKT2, GDF3, PRLHR, NRP1, NGF, IDO1, CSH2, SSTR1, DEFB130A, CSK, RBP2, GH2, ADA2, TNFSF18, LYZ, MAP2K1, DEFB1, B2M, NR2C1, ENDOU, C5AR2, CCL16, MAP3K14, VEGFA, RARG, AZU1, RIGI, TGFBR2, CSF3R, CDK4, AMBN, FGFR3, CMA1, EED, APLNR, IKBKG, IL5RA, WFDC2, BLNK, IL11RA, SDC3, PPARD, PLCG2, IRF9, INSR, MAPK8, PLXNA3, GDF7, MUC5AC, SERPINA3, KRAS, PTH2R, HLA-DOB, DLL4, CNTF, IL15RA, C8G, DEFB135, VGF, IL4R, SLURP1, PGLYRP1, GHRHR, JAG1, LOC102724971, GAL, ELAVL1, CCL3L1, FGF3, IL17RE, CXCR5, KIR3DL3, PRKCG, RARA, CSPG5, TG, BPIFB4, ACVR1B, INSL6, NGFR, LCN8, NR1I3, BPIFB6, HTR3A, BID, UMODL1, MANF, CGB8, TK2, STING1, PLAUR, LTBP1, HTR3C, STAT3, IL27, EDN3, KIR2DS5, TNFSF13B, CXCL1, SCGB3A1, HGF, ULBP3, CCR5, HLA-B, CXCL9, APOBEC3H, LTBP3, PAK5, MTNR1B, EIF2AK2, CCN3, FPR2, PRDX1, DEFA6, CTSG, PPP3R2, PROC, FGF22, VCAM1, CCL13, AMELX, PRTN3, DEFB103B, CHP2, SOCS3, PLTP, CTSL, IFNAR1, KLRD1, STC2, CGB3, BACH2, CRP, PYY, HLA-DPB1, CARD11, XCL1, CCN2, LCN10, TNFRSF13B, MSR1, IGF2R, MAP2K2, INSL3, NFYB, TNFSF13, NCR3, BMP4, LOC102723407, MICA, CMTM1, LACRT, CXCL13, RHOA, CRABP1, CCR4, IL24, CSRP1, GUCA2A, RELA, AKT1, PRLR, TSHR, IFNG, KIR2DS4, LTB4R2, NOS1, CLCF1, RFX5, XCL2, NRG3, AVP, PTH1R, OAS1, GDF6, PLXND1, PDYN, PAK1, CCN1, DDX17, DEFB114, S100A9, CD40LG, SCTR, MTNR1A, BMP7, PI15, PSMC5, FCER1G, DES, S100B, FGF2, TNFSF14, GDF10, CHUK, COLEC10, PSMD5, SKIC2, TNFRSF13C, CCK, DEFB4B, CSH1, TAFA5, LRSAM1, CBLB, IL33R, TNFRSF11A, HCST, TNC, DEFB128, OPRD1, TOR2A, GDNF, PIK3R3, IL23A, DEFB132, PGRMC2, IKBKE, IL1RN, IL2RB, PLXNA2, PPY, CSF2RA, SEMA3F, DEFB134, HSPA6, DEFB124, PLXNA4, LCN12, TANK, DEFB104B, DEFB104A, AGER, BRAF, NUDT6, PTAFR, CCL7, PPP4C, MARCO, ELN, TNFRSF14, IL31, NR6A1, GREM2, LCN15, PROK2, GPR32, FCN2, IL34, OLR1, CANX, FGF7, VTN, ACVR2B, PDIA2, CORT, LCN1, NRG2, APLN, SLC11A1, CD320, BPIFB3, FGF11, DCD, FGF19, IL3RA, ISG15, BPIFA3, CNTFR, NPR3, GALR2, RAC1, ALB, INHBE, OPRK1, HLA-F, PSMD4, IL12B, PPBP, SEMA3G, IFNGR1, S100Z, CD72, VIPR1, C5, PSMC2, TSHB, HLA-DRB5, CD3E, IL18, PAK3, CD244, ANGPT1, RORB, EPOR, ECPAS, FGF14, SEMA5A, NR1I2, TAFA4, DEFB106B, ADAR, DEFB129, GNLY, FAM3B, SEMA4G, DEFB115, CCL19, INPP5D, CLEC4M, TAFA3, IL19, INHA, LHB, PRLH, HLA-DQA1, NR4A3

Column: Table2.XLSX-Sheet2-Gene_Symbol
Caption: Click here for additional data file
Genes (964): PLXNA4, RASGEF1B, DEFB103A, OTUB2, IL6ST, TANK, VLDLR, IL12B, MAP3K7, KPNA1, TLR3, ATG12, TLR1, OAS2, BCL2, SRXN1, TRIM6, SFTPD, CD46, CTLA4, GATA6, LST1, TRIM58, RORC, IFITM3, ILF3, BTN3A1, HACE1, F2RL3, HDAC1, ARF6, IL1RAP, SPON2, SERPING1, FOXO3, SIGLEC11, HAMP, TRIM50, CREB1, IL31, PIAS3, MEFV, TRIM36, FBXW5, DCD, CORO2A, PPARG, LEP, COLEC12, POLR2F, NLRP6, DYNC2I2, RETNLB, NLRP1, JMJD6, PPP4C, CYTIP, LTB4R, TLR5, EFTUD2, ZBP1, FXR1, FPR1, C4B, CLEC6A, SCAF11, C4BPA, SRC, CD274, DEFA6, OAS1, HDAC2, CTSS, TIFA, HSPD1, KITLG, PIK3C3, ADIPOQ, CNOT4, CXCR1, SKP2, SIGIRR, HSP90AA1, UBD, IGF1, TRIM37, PYCARD, GBP2, LY96, IFNAR1, CXCL8, TSC22D3, CASP6, SMARCA4, FZD1, TPP2, MAPKAPK2, MTA1, NUP214, BIRC2, IL36R, ELP2, DHX36, LGALS1, NLRC3, NLRP9, SMAD7, IRF5, TRIM60, MAP2K3, TAB3, HIF1A, REL, ERN1, C5AR1, NOTCH1, GSK3A, TRIM13, VDR, HRH4, CARD18, PRTN3, MAPK14, AMFR, KCNJ8, SMAD4, CXCR2, IRAK1, PIK3AP1, HSPA1A, MAFB, DUOX2, PGLYRP4, SAMHD1, JAK1, AZI2, LGALS3, AKT1, ITGB3, CGAS, SEMA3A, EHMT2, SERPINB9, DNM1L, KLK1, SNCA, COX5B, PTCH1, TRIM49, EDIL3, STAP2, NLRP11, C9, BST2, TRIM21, PTMA, TRIM47, TUFM, C4A, SIRT1, ELOC, DLK1, TRIM71, NXN, MAPK1, TRIM67, F2RL1, SELENOK, FSTL1, PARD3, AIRE, C1QC, TRAF1, NCKAP1L, CRKL, RAB11A, XBP1, PIN1, RCOR1, RAD21, PRKN, PROS1, ABCG1, DUSP16, HLA-E, TRIM55, DEFB103B, LGALS8, MID1, CARD16, TRAF3, USP7, MBL2, APOBEC3B, OLFM4, SNX27, RELB, CTNNAL1, CEACAM1, CCL5, RGS2, ANKRD17, SLAMF9, TBKBP1, DHX58, TNFRSF1B, MFN2, LRRFIP1, CTCF, TRIM8, PLA2G2A, WFDC12, CASP7, TOLLIP, NFKBIZ, BTN3A3, NAMPT, TNFRSF18, FLI1, SARM1, FCGR2A, NLRC4, IFNB1, TICAM2, TRIM28, LRRK2, STAT5B, CD200, SCAMP5, PTGS2, HMGN2, SREBF1, AHSG, IRAK1BP1, RCAN1, PROCR, LILRA2, THBS1, NOD1, RNF5, CXCL12, LILRA4, ETS1, C8A, ANXA4, PIK3CB, AIP, TRPM2, CALCA, DAB2IP, PDCD1, DDX21, ITGAM, DEFA4, NLRP4, VASP, IFI27, TNFRSF1A, PRKRA, PIAS2, DEFB1, CYLD, IKBKE, ELANE, IFI16, ATG16L1, PLTP, PSMA7, NLRP8, IL33R, MAP3K14, CALM1, CAMKK2, IRF1, PML, CFLAR, DEFA1, MAP2K6, ULK1, EGLN2, APOA1, IL2RG, FANCC, IL27, IMPDH2, F2RL2, IFRD1, NKIRAS1, PELI2, YY1, IL2, SIRPA, TIPE2, SDC4, STAT6, FOXA2, DOK3, MAVS, CSK, CD63, ISG20, CLEC1B, TLR6, DDX3X, TPSB2, PPARGC1A, IL18, CD209, NLRP7, SMARCE1, MUL1, CLEC4C, IL17A, CCR6, TRIM24, CXCL10, SELE, PTGES, IL18R1, MFF, CCR3, NLRP5, EDN1, IFNGR2, IL1B, BIRC5, C3, TRPV2, TNF, LGALS9, CCL17, SMAD6, CD14, ATF2, IKBKG, CISH, UNC93B1, ARRB2, PPP3CA, DEFA5, SCARF1, STAT5A, AHR, MYH9, SLAMF8, ING4, PTPN6, IL4, ICAM1, RAC1, LGMN, TNIP1, MAP3K5, IL7R, AXL, IL13RA1, NFKBIE, IL22RA2, MAP3K3, LAT, BMX, BCL10, AIM2, HSPBP1, IRF9, S100A12, ITPR3, GNB2, IRF4, INPP5D, PDE12, MMP12, IFNA1, TYK2, FGF7, AKAP10, ASCC3, TLR4, TRIB3, IFNL1, C8B, LAIR1, PLK1, C8G, NLRX1, RNASEL, ATF3, MAP2K1, MARCO, MX1, MARCHF5, CLEC4E, PACSIN1, TXNIP, SLC15A4, PSTPIP1, NFKBIA, PKLR, OAS3, DUSP10, ACE2, PTPN2, IL22, PCBP2, IP6K1, AGER, DCN, CEBPE, TRAF6, PRKACA, NR4A3, TRIM26, ITCH, HRG, ADCY8, TREML2, CARD9, ARHGAP15, SIGLEC1, CXCL14, TREM2, PQBP1, RANBP9, RAD23A, IRF6, C6, PLG, LGALS2, CEACAM8, RAG1, MAP3K4, MAP3K8, DHCR24, TRIM15, SCN5A, BIRC3, MSR1, IFITM2, NAIP, PLA2G4A, TRAFD1, RNASE7, CEBPD, NOX1, IGF1R, CXCR4, SIAH1, SIVA1, TP63, SHARPIN, TNFRSF13B, STAT1, MID2, COPS5, NLRC5, NUP153, CD27, DHX33, IFITM1, IL15, IL10, VEGFA, GPSM1, UNC5CL, NR1H4, IKBKB, STAT2, STAT4, HMGB3, REST, SFTPA2, EIF4E, NUMBL, ANGPT1, TRIM38, ADAM10, CASP8, IL9, FPR2, ATG9A, NLRP14, NFKB1, GOPC, PELI1, CCNT1, ITGA3, AKNA, FADD, CCL1, SH2D1A, IL17F, IRAK4, PRMT1, RB1, MKNK1, SPI1, PLSCR1, PTGES2, RARRES2, CCDC88A, TRAF2, PLEC, RELA, YWHAE, C7, SIGLEC7, DICER1, TNK1, MAPK8, SLAMF7, RFTN1, CRP, PPIA, MAP1LC3C, ITGAV, ECSIT, HMOX1, CR2, IFIT1, TYRO3, HNRNPL, DDX1, STING1, IL1RAPL1, RNF135, MTOR, F2R, TRIM66, TRIM42, RNF125, IL23A, RUSC1, TNFSF11, CTSB, CNPY3, RPS6KA4, FCN1, CD300E, IL13, STIM1, NFATC3, CTSD, C1QBP, CASP10, MAP3K1, CAV1, BID, MASP2, RHBDF2, TLR2, TRIM22, GRK5, S100A8, BTN3A2, IFIT5, DDIT3, ANXA1, DDX41, ERBIN, GSK3B, NFAT5, HSPA14, C4BPB, RIPK2, C1QB, GNAI3, NKIRAS2, MAP2K4, BCL2A1, CLEC7A, CLEC4D, BPIFA1, SERPINE1, HERC5, GP2, SPINK5, OPTN, IL1R2, IRF7, PMAIP1, ABL1, GLRX, CFB, S100A10, CFP, HMGB2, PPARGC1B, SLX4, ZC3HAV1, ELAVL1, CCR7, TRIM45, RACK1, LRRFIP2, HOXA9, RIPK1, NFKB2, SCARB1, TNFSF10, AVP, LY86, CACTIN, PURA, MAP2K2, AQP3, MAP2K7, MERTK, SOCS5, CD300LF, PTAFR, ARG1, KDM1A, CXCR3, IL1R1, WDR62, PELI3, NOXA1, COPS8, XDH, KAT2B, CALCOCO2, THRB, TP53, CFTR, TRIM14, ISG15, MLST8, CTSG, IL2RB, CLTC, PTPRC, CD300A, IL32, NRIP1, HMGB1, S100A9, MRGPRX2, NFATC2, TET2, ELF1, CDK9, KHSRP, C1R, BECN1, PPP1CA, ACHE, BDKRB2, RNF41, MST1R, PRKCE, C5AR2, RIPK3, TRAT1, IFNL2, CYBA, NOS2, JUN, LGALS4, NLRP3, DUOX1, ATG5, NOX4, SNAP23, CD53, IRF2, NFKBIB, C2, IFIT3, RPS19, CCNA2, TRIM9, BTK, CCR4, ITGB2, ELOB, CTNNB1, FREM1, RORA, NOD2, IRF3, MAP3K12, TRAIP, PTK2, IFNGR1, CD5L, TECPR1, TLR9, IFNG, PRKCA, TNFAIP3, HP, GZMM, MS4A8, MUC1, EPOR, PDCD1LG2, ANO6, TNIP3, IRAK3, P2RX7, C1QA, NFE2L2, OTUB1, GPR33, GAS6, E2F1, TAB2, TLR10, SUGT1, TRIM23, IRAK2, TNFRSF12A, ZMYND11, CXCL2, CD36, TRIM61, ELF4, SMARCA2, SREBF2, TAB1, SLAMF6, PIAS4, TAX1BP1, ELMOD2, LTBR, PIAS1, TSC1, TRAF5, JAK3, AAMP, TLR8, RGMB, USP17L2, VPS45, RSAD2, PTEN, P2RY14, PLCG2, XRCC5, TOMM70, IRF8, WNT9B, CD22, MYD88, ADAR, TNFRSF9, VEGFC, CLEC9A, CYBB, NLRP2, CD180, DDX60L, ATF4, IDO1, PIK3R1, SOCS6, CD1D, TRIM27, SPHK1, IL33, APOBEC3A, TRIB2, TRIM32, WNT2B, YJEFN3, IRF2BP1, STAT3, FLT4, PPP1CC, RXRA, ACAP1, CASP4, SIAH2, CHUK, HSF1, GRN, MASP1, SIGLEC10, HDAC11, PCBP1, GAB1, LCN2, TPST1, TRIM56, IL12A, OTUD7B, EGR1, NEU1, HSP90B1, CNOT8, GNAI2, BCL3, CHGA, CXCL9, PTX3, FCN3, ANXA2, CD37, RPL19, RIGI, DEFB4B, TRIM62, ORAI1, NLRP12, WNT3A, AIMP1, SQSTM1, MAPK9, G3BP1, SIGLEC9, JAK2, EGFR, CTSK, NR3C1, DMBT1, PRKX, ZBTB16, FCN2, TRIM5, F11, SIGLEC8, CEBPB, KIR3DL2, SIGLEC6, XIAP, HIF1AN, JAM3, CAMK2A, SLC22A3, IL25, CXCL11, NRAS, GJA1, BCAR1, TIRAP, LY9, ZFPM1, BGN, ITPR1, VENTX, PTPN11, HRAS, CDKN2A, TREM1, TRIM7, SOCS1, IL6, TRIM63, MFN1, PGLYRP3, CFH, DR1, CAMP, CARD6, PIK3CA, INSIG1, IL21, TRIM65, TBK1, APOH, IL4R, XRCC6, PRKDC, APCS, ITGB1, MALT1, RUBCN, PGLYRP1, GLI1, TNFSF9, SOCS2, TCF4, FFAR2, RICTOR, CCL2, NFATC4, MIF, UBE2V2, NFIL3, SOCS3, UCP2, APOBEC3G, NR1H3, MMP9, TRIM25, ABCA1, PPP3R1, IFI6, CDK6, PLAUR, EIF2AK2, PGLYRP2, UCHL1, SIGLEC15, SYK, ERAP1, LYN, ADRB2, FCGR1A, MOV10, NLRP10, DHX9, SMAD3, EPS8, TLR7, SPP1, USP2, GSTP1, SENP2, TICAM1, IFIT2, SLAMF1, IL19, WAS, IL37, CASP1, IL17RE, ZC3H12A, AP3B1, NLRP13, ITGAX, RUNX3, CSF2RB, DEFA3, SIGLEC5, PKN1, USP4, ZFPM2, IFNL3, IFIH1, PRKCD, SYP, MMP7, RNF31, TP73, OTUD5, C1S, LPCAT2, STUB1, UBE2W, C5, CD8A, TRADD, IFNA2, CBL, CTSH, IL17C, CTSL, RPS6KA5, RAC2, CAPRIN1, PTK2B, AICDA, HAVCR2, CMA1, UBQLN1, NTN1, UBE2N, GATA4, RBCK1, MX2, DUSP1, CASP12, IL1A
